Paper: PMC5717263
Gene lists read by software from the paper's tables and supplementary files (Rummagene). Names were converted to human gene symbols, whatever the organism studied; row order is not kept.

Column: 41598_2017_Article_16793.nxml--Gene_ID
Caption: The analysis of the Gene Ontology (GO) annotations5**1**  RNA-binding proteins identified to interact with HIV-RNA using HyPR-MSTranscription/Regulation of TranscriptionFUBP1HIST1H1BHSPD1ILF2NPM1TRIM28Splicing/SplicesomeDDX5EIF4A3FUSHNRNPA1HNRNPCHNRNPDHNRNPKHNRNPRLUC7L2PCBP2RBM8ASYNCRIPTranslation/Regulation of TranslationCALREEF1A1EEF1DELAVL1LRPPRCNCLYBX3P-body/Stress GranuleCAPRIN1MOV10PSMA6YBX1Structural Molecule/CytoskeletonANXA1FLNBGag/Gag-PolRPL10ARPL11RPL23RPL6RPSASPTBN1TUBA1BOtherARF1CCT6AHSP90B1HSPA9HSPE1MDH2P4HBPDIA3PDIA4PEBP1PPIAPRDX1PRMT1STIP1YWHAEYWHAGYWHAZ
Genes (55): NUCLEOLIN, EEF1D, ILF2, HSP90B1, PCBP2, YWHAZ, ANXA1, HNRNPK, MDH2, MOV10, ELAVL1, PSMA6, H1-5, SYNCRIP, HNRNPC, ARF1, HSPD1, YBX1, FLNB, CAPRIN1, HNRNPA1, LRPPRC, TUBA1B, YWHAE, HSPE1, FUS, CCT6A, RPL10A, PPIA, RBM8A, RPL6, NPM1, HNRNPR, YWHAG, P4HB, PRMT1, FUBP1, EEF1A1, CALR, STIP1, DDX5, HSPA9, YBX3, PDIA4, SPTBN1, LUC7L2, RPSA, EIF4A3, PDIA3, RPL11, TRIM28, RPL23, PRDX1, PEBP1, HNRNPD

Column: 41598_2017_16793_MOESM2_ESM.xlsx-Supp_Table_S3_Stats-Supplementary_Table_S3_HIV_capture_vs_Scrambled_capture_statistical_results; 41598_2017_16793_MOESM2_ESM.xlsx-Supp_Table_S4-Supplementary_Table_S4_HyPR-MS_identified_proteins_with_previously_established_interactions_with_HIV_RNA_or_HIV_encoded_proteins; 41598_2017_16793_MOESM2_ESM.xlsx-Supp_Table_S5-Supplementary_Table_S5_Significant_GO_annotations_of_proteins_identified_by_HyPR-MS; 41598_2017_16793_MOESM2_ESM.xlsx-Supp_Table_S6-Supplementary_Table_S6_Literature_references_related_to_impact_of_HyPR-MS_identified_proteins_on_HIV_replication
Caption: were employed to measure the yield and specificity of HIV RNA capture (Supplementary Table **S1**)  Supplementary Tables
Genes (185): PDIA4, UBA52, ACTN4, RAB7A, ATXN10, TAGLN2, HMGB1, LARS1, RPL6, CALR, PRDX5, YWHAZ, IPO5, SET, HSPA9, H1-5, RPS20, RFC2, HSPA5, TMX1, CAPRIN1, SMC1A, ERO1A, HMGCS1, PCCA, CDC37, NME2, EIF2A, PAICS, YWHAQ, MDH2, CDK1, YWHAE, HNRNPA1, EIF4A3, FUS, ADA, HSPD1, AIFM1, ARHGDIB, CACYBP, ICAM3, RANGAP1, PPIB, P4HB, PHB1, LRPPRC, PSME1, FKBP1A, MANF, ST13, VAT1, PCBP2, NUCLEOLIN, TUBA1B, RBM8A, LRRC59, CLIC1, PSMA5, ILF2, RPSA, FAM120A, DDX1, MYL12A, PRMT1, PSMA4, HSPE1, RANBP1, PSMB4, SYNCRIP, ABCE1, MTDH, SLC3A2, YBX1, DDX5, HNRNPR, ARF1, SCP2, LDHB, PPA1, PAFAH1B3, VDAC1, TPI1, EEF1B2, PPIA, FUBP1, PSMA1, GTPBP4, EEF1A1, SRPRB, PRDX3, HNRNPD, RPL23, ACAT1, YWHAH, SUGT1, CFL1, DPP3, TGM3, TUBB, CAPZB, RCC2, HARS1, NUDC, SEC22B, DEK, CNPY2, RUVBL1, RAB11A, MAP4, YWHAG, PNP, PRDX1, PSMA7, PSMD13, RBBP4, MOV10, PDIA6, IGF2BP1, FARSB, STIP1, PRPF6, HNRNPC, RPL11, ACTB, RUVBL2, ERLIN2, PC, CAPG, MCCC1, CAPZA1, GSTO1, YWHAB, DYNC1H1, CCT6A, SLC25A5, DUT, RNH1, LUC7L2, CNN2, NHERF1, LDHA, KIF5B, PSMD3, SGTA, RPS5, ERP29, UQCRC2, CD47, YBX3, EEF1D, AHCY, PPP1CC, RPL10A, SLC25A11, TBCB, PEBP1, STOML2, TRIM28, LGALS7, HNRNPK, RAP1B, ANXA1, ATP5F1B, PCNA, PDIA3, EIF6, NPM1, ELAVL1, APOD, EIF4G1, STMN1, PSMA6, PSMB6, GNAS, HSP90B1, FLNB, SPTBN1, FH, DBN1, HNRNPF, CAND1, FXR1, GSTP1, CBX3

Column: 41598_2017_16793_MOESM2_ESM.xlsx-Supp_Table_S7-Unnamed_1
Caption: were employed to measure the yield and specificity of HIV RNA capture (Supplementary Table **S1**)  Supplementary Tables
Genes (483): PRDX1, CAPZA1, TRIM28, RPL12, YWHAZ, TOP2A, TGM1, CAP1, NOP58, CTSD, RPS28, CBX3, DDOST, MDH1, BZW1, TKT, PSMA6, MACROH2A1, SSRP1, EIF4A3, HNRNPD, TMX1, SERBP1, PFKP, SMC2, PKM, SPTBN1, GDI2, COPA, RPL19, RFC2, TRAP1, RACK1, RPL18, RPL23A, MSN, TPI1, WDR1, HSP90AA1, MANF, ILF3, LCP1, MCM5, ACAT1, PDLIM1, RPL31, RAN, DNAJA1, GANAB, PRPF8, SMC1A, AZGP1, EEF1D, PSMD3, FKBP4, SFPQ, MTDH, DARS1, EPRS1, HNRNPM, MCCC1, PARP1, ABCE1, SYNCRIP, RPL35A, DHX9, MYH9, FLNA, EFTUD2, YARS1, RALY, TAGLN2, VDAC2, RPS15A, RPS5, PGK1, RPS9, RPS19, PSMD2, TPR, KARS1, ELAVL1, RANGAP1, HNRNPL, MRPL12, IFI16, MTHFD1L, ATIC, IDH3A, HNRNPA3, SLC25A5, CFL1, CAT, CORO1A, ADH5, AARS1, CLINT1, NHERF1, GOT2, RPL32, MOV10, HSP90AB1, DDX1, RPS2, CAPRIN1, PSMA7, JUP, PCBP1, SRP9, AHCY, MYO1G, TXN, SLC3A2, RBM39, SRSF11, MIF, PDIA3, HNRNPU, RCC2, MYH10, CD47, RPL30, XRCC6, NOP56, SARNP, LRRC59, MCM3, CCT2, FAM120A, HSP90B1, HSPH1, CLTC, PNP, AIFM1, ANXA6, LMNB1, DDX17, SEC22B, RPS6, GSDMA, CAND1, MATR3, EDF1, RPS3A, APOD, EIF4H, CS, IDH2, ICAM3, RBM14, FARSB, CNDP2, NUDC, ATP5PO, EEF1G, PDIA6, RUVBL1, SRRT, SNRNP200, IMMT, PRMT1, CCT7, POLDIP3, TFRC, FH, PRDX2, RPL27A, TCOF1, GTPBP4, DPYSL2, IARS1, TMPO, RPL8, RBBP4, PKP1, CCT6A, PFAS, LDHB, RPL7A, SRRM2, KIF5B, RPL7, HCFC1, ERGIC1, TCP1, SUPT16H, EEF1B2, RPS25, HNRNPA2B1, ADA, S100A8, IQGAP1, CACYBP, DDX5, KPNB1, RPN1, FUS, MAP4, UQCRC2, EEF2, RPL13, DSG1, RPL18A, KHSRP, DUT, ACTR3, SRSF1, DBN1, TMEM263, CANX, RPLP2, TUBA1B, DYNC1H1, PHB2, CDC37, ACLY, ATP5F1B, RPL36, EIF6, CALR, HSPD1, PPM1G, PRPF19, FABP5, RPN2, UQCRC1, YWHAQ, PPA1, ACTR2, STOML2, CAPG, ILF2, ATP5F1A, KPLCE, RAB8A, CKAP5, KPNA2, YWHAG, NOP2, KRT2, H1-2, VIM, HSPA5, PSMC2, VAT1, RAB7A, SRP72, RUVBL2, SSBP1, HSPA9, PC, DSP, SND1, PPIB, RPS20, PCCA, TLN1, SUGT1, AP2B1, PRDX3, RPS11, YWHAB, CTPS1, IGF2BP3, VDAC3, MTHFD1, RANBP1, MCM2, SGTA, PTPRC, PSMA5, GSTP1, RAB5C, IPO5, FASN, IMPDH2, ETFB, RNH1, USP14, SRSF7, ACOT7, PRPF6, LAMP1, RAC2, GOT1, ARHGDIB, LCN1, SPTAN1, ATP5F1C, HNRNPF, UBA1, STIP1, SF3A1, RB1, CCT3, PRKCSH, BUB3, S100A14, GAPDH, COPB2, PA2G4, YBX3, PSMD13, P4HB, PGD, LRPPRC, PSME1, HMGA1, EIF2S1, TALDO1, NDUFS3, DDX21, GFPT1, MAPRE1, ATP2A2, PRDX5, ARG1, HNRNPK, HNRNPAB, PAK2, CDK6, SF3B3, GGCT, CNPY2, DEK, CCAR2, PTPN6, RPS8, RPL5, PSMD12, RPS18, ALOX12B, TGM3, RPL14, PSMA3, GART, KPRP, PABPC1, ALDOA, STRAP, GNAS, TOP1, KIF11, TSLIG3B, ATXN10, PEBP1, ERP29, RPL10A, PARK7, TBCA, NUP210, HYOU1, NNT, HMGCS1, H1-5, HP1BP3, PSMB6, SERPINB12, HNRNPH3, G6PD, RBM8A, LCK, EIF4G1, ZC3H11A, DSC1, RPS3, SLC25A11, NSFL1C, LGALS7, PHB1, RPL3, HSPE1, RPL24, DHX15, RPL6, CAD, TUFM, RPS14, XRCC5, H4C1, CASP14, MCM6, CSDE1, LARS1, STMN1, DDX46, DLAT, PSMA1, YWHAH, RPL23, ECH1, TXNDC17, RPL22, SCP2, CAPZB, ENO1, RARS1, SF3B2, GRAP2, EIF2A, IGF2BP1, LSM12, HSD17B4, VDAC1, ERH, HNRNPH1, LETM1, PAICS, RPL9, CSE1L, LAP3, RPL11, EIF2S2, ME2, CLPX, NUCLEOLIN, GSTO1, CCT8, HADHA, ETF1, PSMA4, AHNAK, MCM7, TOR1AIP1, YWHAE, VCP, CDSN, DDB1, SHMT2, FBL, PRKDC, DPP3, FEN1, PAFAH1B3, RPL4, HNRNPR, PPIA, SPRR1B, NPM1, PDIA4, RPS13, MOGS, FLNB, RPSA, CCT4, PLEC, HSD17B10, YBX1, UCK2, ACADM, CPT1A, PCNA, MCM4, PSMB4, ADAR, HNRNPC, MTREX, ACP1, RSL1D1, HSPA8, PSMB2, NACA, HAL, ANXA1, VPS35, PIP, AHSA1, CSTA, DCD, PHGDH, TNPO1, RCC1, RPS7, LDHA, CLIC1, FUBP1, LUC7L3, TBCB, HSPA4, FERMT3, APEX1, SRPRB, MDH2

Column: 41598_2017_16793_MOESM2_ESM.xlsx-Supp_Table_S9-Unnamed_1
Caption: were employed to measure the yield and specificity of HIV RNA capture (Supplementary Table **S1**)  Supplementary Tables
Genes (9): YBX3, HSPD1, IGF2BP1, RBBP4, MOV10, RPSA, CTRL, YWHAH, HNRNPC

Column: 41598_2017_16793_MOESM2_ESM.xlsx-Supp_Table_S10-Supplementary_Table_S10_HIV_Fluorescence_Microscopy_Measurements
Caption: were employed to measure the yield and specificity of HIV RNA capture (Supplementary Table **S1**)  Supplementary Tables
Genes (8): CTRL, IGF2BP1, HNRNPC, YBX3, YWHAH, MOV10, RBBP4, HSPD1
